Paper: PMC11525197
Gene lists read by software from the paper's tables and supplementary files (Rummagene). Names were converted to human gene symbols, whatever the organism studied; row order is not kept.

Column: 41588_2024_1911_MOESM4_ESM.xlsx-A_GAINsite_Common_to_4_cell-gene_name; 41588_2024_1911_MOESM4_ESM.xlsx-A_GAINsite_Common_to_4_cell-Gene
Genes (78): ACSS1, ADAM8, ADCY7, ANXA6, ARHGAP9, AXL, BAK1, CCDC9B, CD44, CLDN9, CLEC16A, COTL1, CSRNP1, CYP46A1, CYTH4, DGKZ, EFHD2, EHBP1L1, EPS8L3, FBRSL1, FCER1G, FGD2, GDPD5, GPR55, HPS6, KLHL30, LCP2, LDLRAP1, LENEP, LFNG, LIMK1, LMNA, MSRB1, MUC1, MYBPH, NAT10, NCF4, NDRG1, NES, NSMF, PEX6, PHF2, PITPNM1, PPP1R16B, PRKCD, PSTPIP1, PTK2B, PTP4A3, RAB11FIP4, RAB31, RASGRP4, RFT1, RHOC, RIN1, RXRA, SBNO2, SELENBP1, SELENON, SH2B3, SH3TC1, SIRT6, SLA, SLC29A3, SLC46A2, ST6GALNAC6, SUB1, TAGLN2, TBC1D10C, TBKBP1, TET3, THRA, TMC6, TMIGD1, TMSB4X, TNIP1, VSIR, WDR86, ZNF385A

Column: 41588_2024_1911_MOESM4_ESM.xlsx-B_LOSTsite_common_to_4_cell-gene_name
Genes (245): A4GNT, ACER3, ADGRE1, AGO4, AGTPBP1, AHR, ALDH2, ALOX5AP, AMD1, ANKRD17, ANXA4, AP3B1, APBB1IP, APCS, AR, ARL6IP5, ARPC3, ATG10, ATG16L2, ATP2B1, ATP6V0C, ATXN1, AVL9, BCL2A1, BMP2K, BPTF, BTBD9, C2CD5, C6orf52, CACHD1, CARHSP1, CASS4, CD47, CDC42, CDC6, CDK1, CDK5RAP2, CELF2, CEP97, CHRNA6, CLIC4, COPZ1, CORO1C, CORO6, CPM, CRTC3, CSMD3, CXCL8, CXCR4, CYB561A3, CYTIP, DAO, DCAF12, DDI1, DEK, DENND6A, DEPTOR, DHRS9, DKK2, DNAJC3, DNAJC5, DNMT3A, DOCK11, DOCK5, DOCK8, EDIL3, EIPR1, ELF1, ERAP2, EVI2B, FABP7, FAM13A, FAM220A, FAM47A, FAR1, FBXO34, FBXO38, FHIT, FIGN, FILIP1L, FNDC3A, FOXN2, FRAT2, GAB3, GDE1, GFI1, GGA3, GGNBP2, GINS4, GNB1L, GPCPD1, GRK3, GRSF1, GSN, H3-3B, HAT1, HDAC2, HK2, HMGB1, HRH1, IL12B, IL13RA1, IREB2, IRF7, ISG20, ITPKB, JAKMIP2, JMJD1C, KAZALD1, KCTD12, KDM4C, KHDC1L, KIAA1614, KIF13A, KLF9, LDLRAD3, LMBR1, LMTK2, LRGUK, LRRFIP1, LY75-CD302, LYST, MACF1, MAP3K13, MAP3K14, MARCKS, MARCO, MNAT1, MOB1B, MOGAT1, MRAP2, MS4A3, MTRF1, MYB, MYO18A, NAMPT, NCKAP1, NCOA7, NME8, NSMCE2, NUP98, OTUD7B, OXA1L, PAG1, PAPOLG, PBX3, PCMT1, PDE4B, PICALM, PID1, PIK3CB, PIM1, PKIB, PLAC8, PLXNC1, POLB, POLR1A, PPIB, PPP2CA, PRAG1, PRKCB, PRKCE, PTAFR, PTGER4, PTPRC, PTPRJ, PTTG1IP, QTMAN, RAB2A, RAB31, RAD54L2, RAF1, RAPGEF6, RBPJ, REG3G, REL, RERE, RIC1, RNLS, ROCK1, RPAP3, RPL23, RPRD2, RSL24D1, RSPH4A, RTN4RL2, RUBCNL, RUNX2, SAMSN1, SASS6, SCAF11, SCAMP1, SCRN1, SERBP1, SERTAD2, SGK1, SHROOM4, SLA, SLC2A5, SLC39A8, SLC46A2, SMAD2, SMARCA2, SNCG, SNTB1, SNX25, SOCS6, SP1, SPAG9, SPRED2, SPRY2, SPTLC2, SSPN, SSR3, ST3GAL1, ST6GALNAC3, STK26, STRN, SYK, SYTL3, TACC1, TAGAP, TAL2, TANK, TENT5A, TET2, TEX15, TLE4, TLK1, TLR4, TM7SF3, TMCC2, TMEM263, TOP3A, TPP2, TRIM22, TRIM38, UPK3A, USP32, VWA8, ZMYM1, ZMYND11, ZNF397, ZNF710, ZSWIM6

Column: 41588_2024_1911_MOESM4_ESM.xlsx-B_LOSTsite_common_to_4_cell-Gene
Genes (245): A4GNT, ACER3, ADGRE1, AGO4, AGTPBP1, AHR, ALDH2, ALOX5AP, AMD1, ANKRD17, ANXA4, AP3B1, APBB1IP, APCS, AR, ARL6IP5, ARPC3, ATG10, ATG16L2, ATP2B1, ATP6V0C, ATXN1, AVL9, BCL2A1, BMP2K, BPTF, BTBD9, C2CD5, C6orf52, CACHD1, CARHSP1, CASS4, CD47, CDC42, CDC6, CDK1, CDK5RAP2, CELF2, CEP97, CHRNA6, CLIC4, COPZ1, CORO1C, CORO6, CPM, CRTC3, CSMD3, CXCL8, CXCR4, CYB561A3, CYTIP, DAO, DCAF12, DDI1, DEK, DENND6A, DEPTOR, DHRS9, DKK2, DNAJC3, DNAJC5, DNMT3A, DOCK11, DOCK5, DOCK8, EDIL3, EIPR1, ELF1, ERAP2, EVI2B, FABP7, FAM13A, FAM220A, FAM47A, FAR1, FBXO34, FBXO38, FHIT, FIGN, FILIP1L, FNDC3A, FOXN2, FRAT2, GAB3, GDE1, GFI1, GGA3, GGNBP2, GINS4, GPCPD1, GRK3, GRSF1, GSN, H3-3B, HAT1, HDAC2, HK2, HMGB1, HRH1, IL12B, IL13RA1, IREB2, IRF7, ISG20, ITPKB, JAKMIP2, JMJD1C, KAZALD1, KCTD12, KDM4C, KHDC1L, KIAA1614, KIF13A, KLF9, LDLRAD3, LMBR1, LMTK2, LRGUK, LRRFIP1, LY75, LYST, MACF1, MAP3K13, MAP3K14, MARCKS, MARCO, MNAT1, MOB1B, MOGAT1, MRAP2, MS4A3, MTRF1, MYB, MYO18A, NAMPT, NCKAP1, NCOA7, NME8, NSMCE2, NUP98, OTUD7B, OXA1L, PAG1, PAPOLG, PBX3, PCMT1, PDE4B, PICALM, PID1, PIK3CB, PIM1, PKIB, PLAC8, PLXNC1, POLB, POLR1A, PPIB, PPP2CA, PRAG1, PRKCB, PRKCE, PTAFR, PTGER4, PTPRC, PTPRJ, PTTG1IP, QTMAN, RAB2A, RAB31, RAD54L2, RAF1, RAPGEF6, RBPJ, REG3G, REL, RERE, RIC1, RNLS, ROCK1, RPAP3, RPL23, RPRD2, RSL24D1, RSPH4A, RTL10, RTN4RL2, RUBCNL, RUNX2, SAMSN1, SASS6, SCAF11, SCAMP1, SCRN1, SERBP1, SERTAD2, SGK1, SHROOM4, SLA, SLC2A5, SLC39A8, SLC46A2, SMAD2, SMARCA2, SNCG, SNTB1, SNX25, SOCS6, SP1, SPAG9, SPRED2, SPRY2, SPTLC2, SSPN, SSR3, ST3GAL1, ST6GALNAC3, STK26, STRN, SYK, SYTL3, TACC1, TAGAP, TAL2, TANK, TENT5A, TET2, TEX15, TLE4, TLK1, TLR4, TM7SF3, TMCC2, TMEM263, TOP3A, TPP2, TRIM22, TRIM38, UPK3A, USP32, VWA8, ZMYM1, ZMYND11, ZNF397, ZNF710, ZSWIM6

Column: 41588_2024_1911_MOESM5_ESM.xlsx-A_Gain_Open_UPexp-gene_name
Genes (465): ABHD8, ABI3, ABR, ACE, ACOX2, ACTN4, ACY3, ADAM11, ADAM8, ADAMTS14, ADAMTSL2, ADAMTSL4, ADCY4, ADCY6, ADCY7, ADD3, ADGRA2, ADGRG3, ADRB2, AGTRAP, AHDC1, AHNAK, AKIRIN1, ALDH3B1, ALOX5AP, ANKRD63, ANXA6, APOL2, ARC, ARHGAP27, ARHGAP30, ARHGEF17, ARRB1, ASB2, ATOSB, ATP2B3, ATXN1, ATXN7L3, AVPI1, B3GALT4, B3GNT3, B3GNT5, B4GALNT3, BAD, BAG3, BAK1, BCL3, BICRA, BIRC7, BRF2, BTBD19, BTG2, C10orf105, C13orf46, C1QL4, C20orf144, C22orf23, C5AR2, C6orf47, C8orf58, CAMK2A, CAMKK1, CAMKV, CAMSAP3, CAPN12, CAPN2, CASTOR1, CCDC102A, CCDC88B, CCDC88C, CCL24, CCNG2, CD52, CD82, CD86, CDA, CDC42BPG, CDC42EP4, CDH15, CDH24, CDKN1A, CDKN2D, CDR2L, CDS2, CEL, CFP, CHI3L1, CHRNA6, CHRNB1, CHST13, CIC, CILP2, CLDND2, CLEC16A, CMIP, CNNM4, COL7A1, COQ10A, CORO1B, CORO2B, CPNE5, CRACR2B, CREG2, CRYBB1, CSAD, CSF1R, CSPG4, CSRNP1, CTSD, CTSZ, CTXN1, CUEDC1, CYB561, CYBRD1, CYP2W1, CYRIA, CYSRT1, CYTH4, DAGLA, DDAH2, DENND1C, DENND2D, DEPP1, DGAT2, DHRS1, DHRS13, DHX58, DLG5, DNAAF9, DNAL4, DUSP1, DUSP5, DUSP8, DYRK3, EBP, EEIG1, EFNB1, EHBP1L1, ELL, ELOVL3, EMC3, EPAS1, EPHB3, EPHB4, ESPNL, ETFB, F11R, F12, FADS2, FAM110A, FAM20C, FAM89A, FCER1G, FGD2, FGFR3, FGR, FHL3, FLNC, FOSL2, FOXJ1, FRMD8, FSCN1, FUCA1, FURIN, FUT6, FXYD3, FZD2, GALT, GAS6, GIPR, GLI2, GLI3, GP1BA, GPA33, GPR20, GPR35, GPR55, GPR68, GPR84, GPR88, GRID1, GRIN2D, GRK6, GTF2F1, H1-0, H6PD, HEXD, HIP1, HIPK2, HK1, HKDC1, HMG20B, HPCAL1, HSD3B7, HTRA1, ICAM1, IFITM2, IGFBP4, IL13RA1, IL4R, INSR, IP6K3, IQCN, IQGAP2, IQGAP3, IRF2, ITGA2B, ITGAX, ITGB2, ITM2C, KANK2, KCNC3, KCNE3, KCNJ12, KCTD17, KDM6B, KIF26A, KLHL30, KRT8, KRT80, LAG3, LASP1, LBX2, LDB1, LDHD, LDLRAD2, LGALS1, LHFPL2, LIMD2, LINGO3, LMNTD2, LMTK3, LPAR5, LRG1, LRP5, LRRC74A, LSP1, LTB, LTC4S, LY6E, LZTS2, MAP2K2, MAP3K12, MAP3K6, MAPK11, MARVELD1, MCEMP1, MCF2L2, MCL1, ME1, METTL9, MICALL1, MIER2, MMP14, MMRN2, MPG, MROH6, MSRB1, MYBPH, MYO1F, MYO1G, MYO7A, MYOF, MYORG, NCALD, NCF4, NECAB3, NECTIN4, NEK9, NFAM1, NFKBIL1, NIBAN2, NINJ1, NKAIN1, NKG7, NLRC3, NOD2, NOS2, NOTCH1, NTNG2, NTRK1, NXF1, OLIG1, ORAI3, OSBPL5, OSM, OTULINL, PCTP, PEAK3, PEBP4, PECAM1, PEX6, PIAS3, PIK3C2B, PIK3R5, PIP5K1C, PIPOX, PITPNA, PITPNM1, PITPNM2, PKN1, PLCB2, PLCD3, PLEKHA2, PLEKHF1, PLEKHO1, PLP2, PLXNA2, PLXNB2, PLXNB3, PLXND1, POU2F2, PRAM1, PRDX2, PREX1, PRKCH, PRMT2IP, PRSS8, PSCA, PTGER1, PTGIR, PTK6, PTP4A3, PTPRH, PYROXD2, QPCT, RAB13, RABAC1, RAC2, RALB, RALGAPA2, RAPGEF1, RASA3, RCN3, RDH5, RELT, RGL2, RGP1, RHOF, RHOH, RNF130, ROR2, RP1L1, RTN2, S100A10, S100A3, S100A4, S100A5, S100A6, SASH3, SBNO2, SCN4A, SCYL1, SDR9C7, SDS, SEMA7A, SERPINE1, SH2B2, SH2B3, SH2D3A, SH2D7, SH3BGRL3, SH3BP1, SH3PXD2A, SHB, SHISA2, SIGLEC1, SIPA1L3, SLA, SLC16A13, SLC27A1, SLC29A3, SLC37A2, SLC38A12, SLC9A1, SLCO3A1, SNAI3, SNCG, SNN, SNTB2, SNX30, SNX9, SOCS1, SORBS3, SORL1, SPATC1, SPDEF, SPEF2, SQSTM1, SRCIN1, SSH1, ST3GAL1, ST3GAL2, STK24, STK40, STYXL1, SULF2, SUSD2, SYNJ1, SYNJ2, SYT6, SYTL1, TACR2, TAMALIN, TBKBP1, TCEA2, TCP11L2, TEAD3, TEP1, TESC, TGFB1, TGFBI, TGM3, TMC6, TMC8, TMEM131, TMEM138, TMEM14C, TMEM170B, TMEM187, TMEM217, TMEM45A, TMEM63A, TMEM72, TNF, TNFRSF12A, TNFSF13, TNK2, TNNI3, TOR4A, TPST2, TPTEP2-CSNK1E, TREM1, TRIM26, TTYH3, TUBA4B, TWF2, UBE2H, UBXN11, UBXN7, UCN2, UNC13D, VASH1, VASP, VAT1, VIM, VSIR, WDFY4, WDR88, WNT10A, XKR8, XPNPEP2, YBEY, ZBTB46, ZBTB48, ZBTB7B, ZCCHC24, ZDHHC14, ZKSCAN1, ZMIZ1, ZNF219, ZNF362, ZNF385A, ZNF581, ZNF750

Column: 41588_2024_1911_MOESM5_ESM.xlsx-B_Lost_Open_UPexp-gene_name
Genes (179): ABCA6, ABCB10, ABHD15, ACP1, ACSL5, ADCY9, ADIPOR2, AK2, ALDH1L2, ALG5, ANKRD27, APBB1IP, ARHGAP15, ASAH2, ATG4C, ATXN10, AVL9, BIK, CAMKMT, CD180, CD36, CDK6, CDR2, CEP57L1, CEP68, CHML, CHPT1, CISD1, CNTRL, CPM, CTSG, CTSS, CWC27, CXCL10, CXCR6, CYP4V2, DACH1, DEPTOR, DKK2, DRAM1, DTD1, E2F7, EDEM1, EEA1, ELF1, EPS8, ESF1, ESYT2, EVI2B, EXO1, FAF1, FAR2, FBXO22, FBXO5, FMO4, FOXC1, FOXN2, FRY, FYCO1, GAB2, GALK2, GPATCH2, GPR137B, GPR183, GPR65, GTF2F2, HDAC2, HDDC2, HK2, HSP90AA1, IL18RAP, INHBA, INVS, IRAK1BP1, IVNS1ABP, KBTBD8, KCNV2, KCTD12, KDM1B, KMO, LAMTOR3, LGALS9, LPAR3, LRPPRC, LRRC8B, LRRK1, MAN1A1, MAP3K20, MAPK6, MEF2D, MOXD1, MS4A3, MS4A4A, MTBP, MTM1, MTRF1, MYO10, NAA25, NDFIP1, NEGR1, NME1, NRROS, NUDT7, NUS1, OFD1, OLFM2, OTUD4, PCSK6, PDSS2, PIGB, PIGU, PIK3CB, PIWIL4, PLA2G4A, PLD6, POLR1A, POLR3A, POMP, PPFIBP2, PPP1R14C, PRRG4, PTPRC, PYGL, RAB33A, RALBP1, RASAL2, RGS1, RGS18, RNASEH2B, RSL24D1, SAMSN1, SDCCAG8, SDHAF3, SDHAF4, SH3RF1, SHQ1, SLC15A2, SLC1A4, SLC25A36, SLC35F2, SLC38A2, SLC7A11, SLC9C2, SLF1, SMIM20, SMYD3, SORD, SPIDR, STAMBPL1, STAR, STOX2, STX11, SUCNR1, TADA1, TASL, TEC, THOC1, THSD7A, TMEM156, TOP2B, TRIM14, TRIM22, TRIM27, TRIM44, TSPAN12, TXK, UBL4B, UPF2, URI1, USP32, UTP25, UTP3, UVRAG, WDR36, WDR70, YES1, ZNF493, ZNF566, ZNF680
